Paper: PMC5655310
Gene lists read by software from the paper's tables and supplementary files (Rummagene). Names were converted to human gene symbols, whatever the organism studied; row order is not kept.

Column: oncotarget-08-81572.nxml--Target_mRNA
Caption: Changes in miRNA expression and its role in gastric cancer are summarized in Table **1**  The ectopic expression of miRNA in gastric cancerTP53INP1ZBTB7APPP1CAPTBP1Ets1ROCK1radixinklothoIL-8ETS1ZNF24hTERTVEGFDNMT3A
Genes (11): DNMT3A, ETS1, KL, PPP1CA, PTBP1, RDX, ROCK1, TP53INP1, VEGFA, ZBTB7A, ZNF24
